Source: Rummagene, which extracts columns of genes from supplementary tables. Genes are given as human symbols even where the study used another organism, and not in the table's order.

Genes (9): TNFRSF6B CLIC1 SERPINA3 HDGF EIF4B GNPNAT1 SMAD2 GSK3A CREB3L4
Column: 40246_2025_Article_724.nxml-Table_2-Exposure

Genes (1522): LILRA2 NQO2 TREM1 ICOSLG PRPSAP2 OMG CRISPLD2 LINGO3 HS3ST3A1 FUT8 PROC DDOST GCKR IGLON5 SAA1 CCL16 CTSF ITIH3 IGFBP3 PDCD6IP BPNT2 MAX KPNA6 EFNB2 GRN SUMO3 MST1 SIRPA CLINT1 SHMT1 MMP7 GLIPR1 FLRT2 FKBP4 ACVRL1 ANGPTL3 FBP1 RGMB BPGM LHB FOLR3 F5 MDH1 PLAT ECM1 NEGR1 DNAJC10 CRTAC1 CD300C IL1RN C11orf68 AHSG CD48 BOLA1 CALCOCO2 LILRB5 DTYMK PRSS2 ESAM LTBP4 MYOC METTL24 IDI2 CDON CCDC50 AGT TPSB2 ADAM22 ACAA1 CTSH MANF FAIM CRAT GNPNAT1 RPN1 NOTCH1 PPT1 THG1L CD14 DBI HS3ST3B1 PDGFRA TBCE BMPER TCN1 CNN1 ADIPOQ PRSS57 ENO3 LEAP2 GLIPR2 PATE4 LRIG1 STX7 RBP7 VOPP1 CAPN2 F2 SAT2 CPB1 ITIH4 SCG3 TEK MGAT4C BRSK2 HIBCH IL2RA UCMA TMEM132A PPIH DNAJA4 DDX19B CADM1 CNTN1 PRCP MMP19 CRTAM EDAR MIA IL6ST GSTZ1 CCL7 PSMB4 C1QTNF3 ANGPT2 TXNDC15 SWAP70 GHR B4GALT2 CD55 MAPRE2 EPHB6 MAN2B2 SPINK4 MTHFS MAPKAPK2 S100A16 NT5E JAG1 ADH4 PCSK7 IL10RB TRIL XXYLT1 OAF RNASE3 AKR1D1 SH3BGRL2 UGT1A6 ERO1B IGFLR1 H6PD CD72 VEGFA QSOX2 COL2A1 GP5 CPA4 GSN PRTN3 DNAJC30 AIF1L VAV1 CYB5A SCO2 PNKP C8G RNASE2 LAG3 VWA1 GLRX3 FCN2 NPW CCL18 AKR1C3 GABARAPL2 AP2A2 COL18A1 MTHFSD MCL1 GLRX2 TPP1 PCDH9 LILRA5 GALNT3 FAS PTPRJ CD59 WFDC1 PGD PSAPL1 SERPINA5 REG3A PRSS3 PCSK1 EGF DPP4 PTN GMPR2 FABP1 KLK11 RTP4 HEXIM1 ASRGL1 CCL28 PF4 MDK APP CCL3 TIRAP FCN3 NMI FHIT ATXN3 COLGALT1 FER HAPLN1 CERT1 TPST2 SAA4 UBE2F MAPRE1 CHST15 STAMBP SECTM1 IL17RD DUT GNLY EFNA4 BOC ERAP2 SHH COLEC12 POFUT3 SCUBE3 C9 PMEL ICAM1 MDGA1 CHAD HEBP1 IFI16 ADAMTS5 CXCL11 MANBA GMPR CP ABLIM3 FN1 SPON2 PRDX1 EFHD1 FAHD1 AFP NEK7 REN NUCB1 SELE HTATIP2 PCOLCE2 PDCD5 SBDS PRDX3 RTN4R ALPP IL18R1 PLA2G7 MGAT2 LYPD3 TYMP CLEC12A SPARC ARHGEF25 INPP5B MFAP4 BCAN PIP ARRB1 PDLIM4 SPINT1 SCARF1 SIRPB1 PPME1 LANCL2 ARSK EPHA10 APOA5 CA1 DKK3 PCSK2 GREM1 PDE5A CYB5D2 PGM1 SMPD1 PIP4K2A WFDC2 AGRN MAPK12 HARS1 EFEMP1 MBL2 LTA4H GSTM1 MASP1 DDAH1 SPATA20 TGM4 FGL1 PCOLCE MMAB TCL1A FREM2 IL15RA DAPP1 TAPBP ADAM23 VPS26A KLK14 TNFSF12 PPIE MXRA7 JAM3 LECT2 KIR2DL3 SLIT2 SMTN GLCE BMP10 ESD DSC3 SEMA4A CST3 MTIF3 MMP9 FGFBP3 APLP2 UNC5B FLT4 CCL8 CHST12 ALKBH3 GCA CPN2 PTGDS FAM20A IL33R CTSB BDNF SH3BP2 CARS1 CRLF1 TRIM3 NCAN SLITRK1 REG1B GLO1 ENG MAN1A2 AKR1B1 CXCL2 CASP3 TMEM132B B3GNT2 LRRC15 CPQ LAYN KDR FCGR3B CNTN2 RET IL36R KRT1 TF APCS CXCL12 IL16 C1QL1 LEFTY2 MUC16 RETN RAD23B SIRPG DUSP28 CTSS APOE PAK4 DECR1 CNTN4 GPC5 NUDT9 CDCP1 C1QTNF5 FCGR3A ERAP1 SPINT2 ADGRE2 PPIF CADM2 ENTPD6 DNAJB4 NECTIN2 DNAJC17 GFRA1 IL18BP RAB1A MMP10 LIN7B UNC5D HPGDS VPS4A CST5 LGALSL SLITRK3 TNFSF8 UXS1 TNFRSF17 XPNPEP1 C1R MLN CCL23 BTN3A3 IL2RB LRRTM2 CCM2 ADA2 PDIA3 APRT ANPEP GNPTG COLEC11 EMILIN3 FCRL4 A2ML1 LGALS3BP SERPINB1 OVCA2 VCAM1 DDX6 YWHAB MMP13 APOH GUK1 TNFRSF19 CRABP2 GSTP1 CLSTN1 FSTL4 CRIPTO PGP RRM2B GNS SCGB3A1 CR2 USP15 S100A12 MSMB OGN CHI3L2 AMY2A HRG UST ALCAM IL17B IL27RA GAS1 PRSS22 THBS3 C7 HSPG2 CPNE1 ENPEP DSCAM IVD CD58 CLEC4G GCLM CTSZ CHMP2B IGF1R PPCS NTN1 CD200R1 SERPINA3 ROR1 HSPB1 UGDH DLK2 UGT1A1 CEMIP2 MFAP2 LMAN2L IL20RA SPP1 SMPDL3A COL6A3 AMBP WIF1 TNFAIP8 REG3G HMBS MYBPC1 STIM1 PROS1 ACAT2 RTN4IP1 SARS2 ITPA LDHA GP1BA OLFM2 BMP1 S100A2 TWSG1 TARS1 SMAD2 GOLM1 NLGN2 GC BST1 LGR4 FJX1 CCL25 IDI1 NAGLU PCNP FERMT3 CLN5 ARL3 EPHA1 SERPINF1 SIGLEC15 PLXND1 CSF2RB DPY30 HAGH REG1A APOC3 KLRB1 SNUPN CHIT1 PPA1 ANG PDXK MDH2 HAVCR2 NTF3 WARS1 FAH XRCC4 JUND DSG2 AIDA NCAM1 MIF ANXA7 DKKL1 SEMA4D HADH MAPK3 LAMC2 AIF1 CBLN4 SLAMF6 LRIG3 DARS2 A2M MAP1LC3B CES1 A4GALT ITIH2 IL5RA DPEP1 IL17RA RBP4 TNXB CYB5R2 EPB41 CHL1 NRP1 ARHGAP1 RPIA SFTPD MINPP1 IFNL3 NT5C2 CLIC1 YWHAG SIGLEC12 CCL14 GUSB CHGA LY9 MYO6 SORD GFRAL DARS1 COL11A2 TEC PSG4 PDIA5 PENK DLL1 HSPH1 CPM GSTA1 GFRA2 PLA2G2A AP1G2 NFASC TFPI EPHB4 FCRLB CLIC5 MFGE8 CD8A CRHBP NADK DMKN CD177 IBSP CEL TIMP3 CFH SERPINB8 ADH7 CACYBP CCDC134 TPST1 PDAP1 SULT2A1 ARHGAP45 CTRB2 TPT1 IL12RB1 C3 OLFML3 SELENOM UNC5C FGG KNG1 C1QTNF9 CAB39 A1BG AOC1 FLII CD209 ADSS1 SPINK5 CLSTN2 CSF1R GSTT2B HK2 KLC1 DDT CAMK2D TNFRSF1A LSAMP PSAT1 LBP HGFAC ANGPT1 AKR7A3 PLAUR APOL3 SCARA5 TNFRSF1B MATN4 GLTPD2 CREB3L4 ELANE NUDT2 LCN1 ULBP3 HTRA1 KREMEN1 GAS6 ADAMTSL2 PSME2 DNAJB11 PDCD1LG2 SMOC1 CD163 GSTO1 NEO1 POGLUT1 LEPR ITIH5 POR OBP2B BPIFB1 REXO2 UPP1 ACE HLA-DQA2 LRP4 UROD ARHGAP25 HNRNPAB MAPK13 MFNG ACOT13 AKR1A1 SRI ASF1A HDAC2 IDUA GMFG RBP5 EGFLAM B3GNT8 RARRES1 DNPH1 CA13 TIMD4 CBL VSIR HDHD2 RPE LY75 DSC2 ASIP C5 FCMR RECQL TAC1 WFIKKN1 F7 SEZ6L CA11 PRKCA MSR1 TIE1 ADAMTSL1 OSMR SERPIND1 GZMK POFUT1 ABO KLB CFHR4 ANXA1 NMB CKMT1A PKP2 CRISP2 PLCG2 GALNT16 TIMP4 LRRC4C LIFR CD46 NCK2 CST6 SMAD1 UBLCP1 RELT CCN4 B4GALT7 VIT CALCB KYNU ADH1B FCRL3 MAPK9 THBS2 EGFR DAPK2 EPHA5 GBP1 ZYX FBLN1 HEXB NMT2 TAFA5 SMOC2 IFNLR1 PILRA CSRP1 PDLIM1 HP CNP SLPI CXCL1 PLXNA1 FABP2 IGSF3 LCT GRB2 CNDP1 SHC1 ACYP2 DLD ART3 PKDCC ACAT1 ENGASE LRRC32 TLR1 ADGRG1 CLIC4 MANSC1 QPCT NDST1 TAGLN2 RIPK2 FUT3 EIF4B KLK7 QPCTL PTPRU CTSO RRM1 UBE2N SNX8 B3GLCT MMP2 CAPZA1 CLPS GRAMD1C IL9 RNASE4 AFM SCUBE1 TREM2 PRXL2A MATN3 TREML2 CFD ATOX1 SERPINH1 RAB21 PRSS27 CCT5 AS3MT TMEM132C CCN5 RGMA COL10A1 COL15A1 MTHFD1 CXCL9 FCN1 SPOCK3 FUT5 RNPEP DYNLL2 TNFRSF21 APOC1 CD300A INHBC NUDT12 IGFBP7 SLAMF1 F13B EPHA2 BTN3A1 PAM RARRES2 NDNF GPD1 IFNAR1 PARK7 SRA1 CCL3L1 TGFBI NID2 FGF7 PIANP METAP1 CCDC126 NLGN1 APOF LILRA6 CACNA2D3 GNRH2 FAM3B S100A9 CLEC11A SERPINA12 SEMA3E MGP FRZB MMP12 ENTPD1 RNASE1 MESD NPTXR SRGN TXNL4B CPXM1 SPINT3 NCR1 TNFRSF6B ITIH1 PRSS8 NT5C3B SERPINF2 GSTM4 PPIL1 ADGRF5 PXDN CST2 PCDH10 ADK ISG15 NOTCH3 CPOX PCBD1 SMAP1 LILRA4 IL6R XCL2 CHI3L1 PLXNA4 SELPLG CCL22 PSMB1 LGALS3 HYAL1 TYRO3 LDLRAP1 STAT3 HSPA13 TAPBPL TMEM190 CX3CL1 CDHR5 PSMD9 MPO PPP1R1A SAR1A THBS4 PIGR MATN2 BTD PSG3 TMEM132D DLL4 BPIFA2 GPT TIMP2 ACY1 NCAM2 RSPO3 PGLYRP1 VTA1 KL MDGA2 ARSB G3BP1 STC1 MANSC4 DCN PLAU CNTFR PCYOX1 NPTX2 TBCB AKR1C4 NSFL1C S100A4 FAM20B SPARCL1 IL12B SERPINB5 CCL15 LGMN CNRIP1 CNTN5 NAGPA ANTXR2 PLTP ATF6B FKBP2 TNFAIP6 CAT SERPING1 APOM TNFRSF11B ERBB3 STARD5 CLEC3B NBL1 NUDT5 ENPP5 SCARF2 ROBO1 LY86 MET LGALS4 NT5C3A UROS MAN1C1 CSK ENPP7 ICAM5 NPL CPLX1 NME2 PRDX6 FBLN5 FAM151A GNMT DEFB1 APOL1 CMPK1 ZFAND1 AGRP SFRP4 COCH NUDCD3 PNLIPRP1 SVEP1 CNTNAP2 ADH6 HDGF TFRC DPT CLEC1B CFHR2 CDH17 SPOCK2 ACBD6 CA10 CCL21 FCRL6 NQO1 APLP1 CRYBB1 CR1 CTSV HPCAL1 KLKB1 LILRB2 AGER SFRP1 APOBEC3G USP8 TGM2 APMAP POMGNT2 IL7R LGALS2 WFIKKN2 GRHPR CD109 DOK2 TXNDC5 NAAA DDX19A GREM2 IL22RA2 IL23R DNER FGFBP1 VWA2 SEMA3G PSG9 LRP11 NTRK3 PRPSAP1 S100A7 CFHR1 RHOC TNC PTGR1 TPSAB1 GALK1 IDH1 EDIL3 TOLLIP ITGA2 CRELD1 FOLR2 ISLR2 EIF2B1 TSG101 PGLYRP2 PDGFD KYAT3 SEMA5A EVL MGAT4B BPHL SEMA6B UNC45A SELL ALDOC RFK P4HB LRP10 SPINK1 CHMP2A AMY1A TMPO RSPO1 AKR7A2 POGLUT3 IL11RA TFF1 NTNG1 CHRDL2 CRADD ASPH CCNH ST3GAL6 MX1 KLK13 GAA GSTM3 ROR2 ADH5 OPRPN SIGLEC14 ABHD10 ATRN PNP TALDO1 MTRF1L GPNMB HHIP CBLN1 PPID ACAN NTM S100A6 PI3 TGFBR3 MICA NPDC1 SERPINA11 B3GAT3 CDNF LOXL3 HSD17B14 NELL1 KIAA1549L NPTX1 CHST4 LUM FAM234B GPX7 HDGFL3 NT5M GP6 ITLN1 LRPAP1 SLITRK5 ARFIP1 COL9A1 NME4 ARF4 HS6ST1 ACTN1 DCXR IRF3 SULT1A3 LPO NAPA WFDC5 IGF2R EIF5A PLD3 TXNDC12 POSTN TESC HGF LGALS9 GZMM BPNT1 NPPB CRKL EPHB1 SPINK6 ART4 PTK7 IGLL1 NAP1L4 GDI2 SLAMF7 F11 CELA2A CD68 BDH2 SEMA6A CD4 PSG5 SERPINE2 ST3GAL1 KIRREL2 ASGR1 CEACAM8 CBR3 UBASH3B FCGR2B CCDC80 GPC1 CNPY3 CROT PRKCSH CXCL16 SPHK1 DEF6 ENDOU SERPINA4 ST8SIA6 MICB PDHX ENO2 NRP2 EFNA3 ANGPTL4 PEBP1 ADH1C BOLA3 CD33 MYOM2 CHKB TNFAIP3 CCL11 CA3 IL1RAP IGFBP2 CD5L NCR3 FSTL3 PNLIPRP2 INHBA IMPDH1 NANS CBR1 PLEKHA7 OLA1 TNFSF15 ALAD FLRT3 REG4 PCK1 ATP1B2 LCP1 ALPG PGAM2 FAP S100A14 HK3 SNTB1 COLEC10 HAPLN4 COMP PRKCB FYN HBZ CHGB HINT1 ALDH3A1 BPI GLUL PPP2R5A NID1 IL1R2 ARHGDIB IGFBP6 NT5C SHBG CST4 PREP PTGR3 LAP3 VAT1 APEX1 C6 TMEM106B FCGR2A EIF1AD NTRK2 TMEFF1 RBM17 PROK2 SNX1 PDGFRL APOA4 SH3BGRL3 SAA2 BLVRB KLK8 GSK3A ACADM ENTPD5 LILRB3 PPFIA1 CXCL6 PMM2 UBE2I DECR2 MMP8 CLEC4C CPB2 PGLYRP3 FOLH1 BIN1 NMRAL1 ADAMTS13 BTNL8 CLMP SERPINA1 GDF15 RIDA CFI PF4V1 TNR CRK IL18RAP AMIGO2 DKK1 BLVRA PDCD6 C1RL PEAR1 ANXA4 TRABD2A CHST11 SIGLEC6 VTI1B FCRL1 DLK1 STX8 SOD3 PPIC BCAT2 UBE2K PLXNB2 PYY FH LANCL1 ECH1 MANEA FAM3D RBP1 NAXE EFNA5 MAPK14 PLEK SRL PTGFRN SH3GLB2 NTN4 HAVCR1 ACP6 THSD1 PHPT1 FGFR3 TXNRD1 CTSA HSP90B1 CST7 SERPINA9 ADSL BCAM DPP7 BMP7 TNFRSF10D PRG3 AZGP1 CFB GCDH C4BPA CTRB1 OLFM1 NFU1 LYVE1 ST13 GM2A FCER2 IL1R1 DNAJB12 LYN GKN2 TIGIT RMDN1 KLK10 IGSF8 LILRB1 FKBP1B SELP FABP4 INHBB PLCG1 GGH SCIN CD200 GXYLT1 IGDCC4 COL6A2 TLR3 FIS1 SFTPB FKBP7 PLXNC1 CST1 FAM171B BCHE DTD1 SLITRK6 GBP2 IGFALS HBEGF VNN2 NCF1 TINAGL1 TAX1BP3 SIGLEC9 FGF2 GLRX STAT6 RSPO4 TBL2 EDDM3A CD274 TCN2 LINGO1 CCL5 ANGPTL1 PLA2R1 PDGFRB MMP16 AMY2B OMD B4GALT1 UFC1 PPIA GUCA2B CRP FSTL1 LRP8 RAB6B SIGLEC5 C1QC ADH1A CDH5 FETUB CCL17 TFPI2 GPX1 ANXA2 CA6 NAGK ECI1 B4GALT6 CHST1 C2 EPHA4 MAP2K1 VIM MRC2 COL6A1 EPHB2 PYGL PGLS ANXA11 LGR5 SELENOW F10 ASAH2 SERPINA10 C1S DPEP2 GSR DCLK1 PZP AK1 SPINK2 ECI2 ACP1 ESM1 TSTD1 ACADVL FAM177A1 CILP2 LIPN SPON1 CREG1 PLG GZMA PCSK9 TRIP10 SIGLEC7 VWC2 HS6ST3 TP53I3 DTD2 KLK15 SYK ACP5 PSAP SPINK7 RNASET2 CFHR5 SHANK3 SERPINB13 CRYZ FASN SERPINE1 QDPR RNASE6 FMOD CPZ SEMA3C GSS IMPA1 MAP1LC3A DKK2 VEGFC ERLEC1 KRT5 ASPN CHST9 RAB5A OXT MMP1 CAPG FGFR1
Column: 40246_2025_724_MOESM2_ESM.xlsx-Supplementary_Table_1-exposure; 40246_2025_724_MOESM2_ESM.xlsx-Supplementary_Table_6-exposure

Genes (641): PRSS22 CD209 BTN3A3 NLGN1 CR2 ISLR2 PCYOX1 FCN1 SEMA3G AFM APOL1 CLEC12A CCL18 LGMN PCSK7 SELP FOLR3 KLK14 COL15A1 IL18R1 GDI2 TCN1 PNP LUM TAPBP PENK SERPINB8 PCDH9 LBP PNLIPRP2 FCGR2A C3 APOH CTSB LRRC15 NCAM2 EPHA4 GKN2 GAS1 SNUPN NTM CCN5 CLEC3B CCL25 SERPINE2 TNFRSF21 KIAA1549L ALAD B4GALT6 UGDH ANGPTL1 LILRB1 IL10RB CPB1 MAN1A2 ERAP2 TGFBI RMDN1 PCOLCE2 IL33R ATP1B2 CFHR2 NAGPA FABP2 CR1 TPSB2 EMILIN3 LILRB2 IL15RA CPXM1 CCL14 CYB5R2 TNFAIP6 AGT TGFBR3 SIGLEC5 FLRT3 CXCL12 CFHR4 TEK POFUT3 CFD UNC5D FJX1 TCN2 CCL15 FCRL3 FGFR1 NRP1 SPINK2 TMEM190 SMOC2 KLK11 PRKCB HEXB SMAP1 FCGR3A CACNA2D3 ICAM1 MFGE8 NAP1L4 DNER ADH4 AKR7A3 CA13 CD109 SEMA5A QSOX2 MMP10 AGRP SVEP1 FRZB HIBCH SIGLEC6 PCSK9 GSN CST2 LILRA2 FETUB IL5RA LRIG3 ACOT13 ROBO1 ACP6 ENGASE OAF UBASH3B MATN2 CFHR5 CBLN1 HAVCR1 NT5E PDCD5 F5 HS6ST1 SPON2 SERPINA12 CPA4 SLITRK5 CCL23 RARRES1 NCR3 GGH PARK7 C6 HGFAC ATF6B GSTM1 USP15 ARRB1 SERPING1 NTRK3 TNC KNG1 PCDH10 NPTXR RTN4R CPQ HPGDS LCT F10 WFDC1 COL6A1 VWC2 SPON1 IGFLR1 PEAR1 GSS TNFAIP8 TXNL4B CTRB1 FCRL4 GCLM PDIA5 MMP7 F11 SPINT2 IL27RA COLEC12 ROR2 CD300C MICA ERAP1 LGALS3BP AIF1 GAA ANG PLXNA1 DNAJC10 GDF15 PLEK ENTPD5 TAC1 TPSAB1 ADIPOQ OBP2B A1BG ITIH1 MET PILRA LEFTY2 GOLM1 SPOCK3 LSAMP FAM3B IRF3 IL1R1 BPNT2 IL36R CNTN1 NTN4 MAPRE1 PPIC FCGR3B CHST12 RNASE4 TBCE CD48 CST7 SRA1 FUT8 NEGR1 ADA2 CCL7 GSTM3 PDGFRL CNTN4 APOL3 NPTX1 APOE CHMP2B PROK2 NQO2 MXRA7 UROD IGF2R EGFR HP AKR1C4 RNASET2 TAPBPL CBR3 KYNU ST3GAL1 SPARCL1 CA6 CHST11 MMP12 EPHA2 C7 GFRA2 KL PLG CLEC1B FCN2 AMY2B SCARF1 CST3 KREMEN1 REG3G HBZ PDGFRB SORD ADGRE2 IL16 BMPER ITIH5 NAAA C2 SFRP1 PDLIM1 ANXA11 UST DTD2 CFB CNDP1 CST5 RNASE6 PRKCA BCAN LGALS4 NANS SHMT1 PNLIPRP1 ENPEP PREP S100A16 SEMA4D IDUA MTHFS IL1RAP CFHR1 LRP11 SFRP4 CD177 PTPRU GSTM4 NCF1 CPB2 KLK10 AHSG DOK2 POGLUT1 IL1RN CBLN4 SFTPD C1QL1 FCGR2B COLEC11 ADAMTS13 MBL2 CLPS ARL3 DTD1 MANSC4 RNASE3 CRELD1 CHI3L1 SERPINA9 CDON FCER2 TNFRSF11B H6PD DPT PPIE APCS VWA2 ATRN ALCAM PLCG2 MAN2B2 CXCL1 FLRT2 NRP2 THBS4 PLXNC1 FCRLB ROR1 CRP GSTO1 RNASE1 FSTL4 CAPN2 AKR7A2 CD46 NID2 UNC5C ART3 RNPEP DPEP1 TRIP10 FGL1 NT5C C1QC CLIC4 SCG3 COL11A2 CLSTN2 LILRA6 VIT IFNAR1 GRAMD1C METTL24 BST1 GALNT16 NCK2 PYGL PCK1 COCH ADH1C NBL1 TXNDC5 B3GNT2 ADGRF5 NME2 POGLUT3 DLL1 CCDC134 SIGLEC7 CHIT1 GXYLT1 ST3GAL6 GHR F7 SH3GLB2 RSPO1 RGMA SERPINA11 GNPTG CD33 SOD3 C9 GSTZ1 ITPA FGFR3 SIRPA MANBA NTNG1 TLR3 UNC5B THG1L ZFAND1 NELL1 ENPP7 ART4 DKK1 SCUBE1 LY75 TNFRSF19 CTRB2 C1RL NEO1 ADAM23 TIRAP CD300A DSC2 FAS CNRIP1 OXT NPPB ATXN3 AMIGO2 MDGA2 ADAM22 SERPINH1 EPHA1 CPM BTD GM2A FAH CRTAC1 SIRPB1 PPID ELANE KLK8 MLN TREM1 IL6R RSPO4 THSD1 MRC2 LILRA5 ANXA2 SMOC1 CLIC5 AIF1L CNP SEMA3E GFRAL CASP3 PSG4 CPZ CNTN2 FAM3D NSFL1C TNXB ALPG ENPP5 CHL1 AKR1A1 HLA-DQA2 AMY2A FBLN5 SCARF2 GP6 QPCT PTGFRN EGFLAM HTRA1 CA10 EDAR DBI THBS2 FKBP7 SERPINA4 GPC5 LRP8 SELL KLB SWAP70 CCL22 TPST2 COL6A2 PLXND1 FAM151A MICB NAGLU MANEA PSG5 STARD5 CAT RSPO3 IL12B LILRB5 ASPN FAM177A1 VNN2 POSTN C5 MATN3 CRIPTO ITIH3 CRISP2 DSG2 GPNMB SIGLEC14 MYOC TP53I3 LRIG1 HSP90B1 CCL8 PTGR1 SELPLG FCN3 ICAM5 PLA2R1 HSPB1 CPN2 PSG3 IGFBP7 LILRB3 VSIR SLAMF7 NQO1 KLK13 MDGA1 NAGK APMAP FBLN1 RET TNFRSF1B LILRA4 NUDT2 ALPP CDH17 SERPINA3 REG1A KLKB1 PLAU PRSS3 PLA2G2A MST1 CNTFR TIMP3 COL18A1 QDPR YWHAB LECT2 CLEC4C PDE5A ASAH2 MMAB PDGFD LYVE1 ECM1 NUDT9 NME4 PLXNB2 DEFB1 AMY1A CBL ADAMTS5 ESM1 LIFR HAVCR2 SEZ6L PPT1 SAA4 PZP CPNE1 TYRO3 B3GNT8 HRG EFNA5 LIPN MSMB KDR BPI COMP TMEM132A SH3BGRL3 MPO SERPINF1 MFAP2 NCAM1 CCN4 WFIKKN2 CCL3 C8G CFH CTSH CNTN5 BTNL8 B4GALT2 UCMA REG3A CDCP1 PDHX HEBP1 MAPK3 TBCB F13B EFNB2 EPHA5 PIP B4GALT1 BCAM CAPG DKK3 GNLY CRYZ CXCL16 ARHGAP25 DNAJB4 DAPP1 IL17RD PEBP1 AOC1 LGALS3 XXYLT1 BOC PAM IL17RA CD5L NMT2 MATN4 DTYMK LRPAP1 FUT5 HAGH ACYP2 DLK1 EPHB1 MSR1 SERPINA1 CFI ACP5 TPST1 GLTPD2 MMP1 CRHBP
Column: 40246_2025_724_MOESM2_ESM.xlsx-Supplementary_Table_2-exposure; 40246_2025_724_MOESM2_ESM.xlsx-Supplementary_Table_3-exposure

Genes (991): SMAP1 CPOX ACTN1 CR2 CLIC5 VEGFC SERPINA11 DNER TCN2 NCK2 SPON1 CTRB2 RSPO1 CD68 FCN1 COMP ST3GAL1 BPIFB1 GOLM1 HGFAC S100A6 EPHB2 LRP8 TARS1 CHGA ADAM22 NME4 MANEA RTP4 CACNA2D3 CAPG SEZ6L PDE5A FGF7 CRIPTO AMIGO2 MAN2B2 PROC QSOX2 APOE LCT DLK1 EFEMP1 C4BPA NLGN1 F5 FAM3D REG4 PPIE GLTPD2 SYK PRDX6 CCL15 RGMB GPX7 SPARC REG1A IVD SCARA5 HMBS ALPP MIF NCAM2 MDGA1 HS6ST1 SCARF2 SNX8 LGALS2 NRP2 AMY2B MAPRE2 ADH5 CFB ADAMTSL1 MRC2 CLEC4G SORD MST1 AP2A2 FCRLB CD33 APOA5 ACP5 SEMA3E CD72 PDCD6IP GCLM ITPA COL18A1 GSTM4 DLK2 F10 GDI2 NPTX1 TNFRSF19 C5 PTGFRN B3GNT2 THBS4 KDR PCYOX1 CLEC3B EFNB2 CMPK1 CBL UROD RSPO3 PCDH9 MX1 CBLN4 SVEP1 PSME2 CTSZ PCDH10 GMPR CCL7 SELP LILRA6 CHST15 MGAT2 EVL RBP5 FGFR1 HDHD2 C2 CD48 ADH1C CCL23 C7 CTSH CD200R1 FCGR3B CST6 RETN CCDC126 SH3GLB2 ADAMTS5 EPHA1 OLFML3 DLL1 GLCE NUDT2 APOC1 IGFBP7 CTSS F7 GAA QPCT CA6 KREMEN1 ACVRL1 NPTXR IGDCC4 FJX1 LIFR IL6ST FAH GM2A FCRL6 EPHA10 GPNMB MSR1 LYPD3 OSMR OGN ICAM5 SH3BGRL2 COLEC12 PEAR1 BTNL8 CRELD1 IDUA ATXN3 ACAA1 SPP1 ALPG HADH CHKB MMP10 SIGLEC6 C6 TOLLIP APOM FAM171B CLEC4C IGLL1 DPEP2 CDH17 FKBP1B CYB5R2 MTHFD1 ACP1 NUCB1 APMAP PLXND1 CDH5 XPNPEP1 LRIG1 NUDT9 PPID MICA PREP CST3 CPXM1 HAGH NTRK3 FGG CFHR1 PIP4K2A RARRES1 HSPB1 DARS2 GSTA1 KLK8 TAC1 TFF1 PMM2 CNTN1 ST3GAL6 SEMA6A CTRB1 CHST9 SPINK7 CNTN4 DNAJC17 LILRB3 NPW KLK14 RNASE4 BCAM ACOT13 ESAM LGR4 SPINK1 DKK1 TNXB RBP7 MET HPGDS ALCAM CAPN2 MTHFS GLRX2 NEGR1 CCL25 CHRDL2 ESD CD8A SERPING1 C8G IGFBP2 ADH1A F11 LAMC2 HNRNPAB RHOC SUMO3 MAPK9 CPM PPIL1 SLAMF7 CHL1 PDCD5 DECR2 EDAR COL11A2 FBLN1 CPN2 PSG3 REXO2 CFHR4 TNFAIP6 IL18R1 C1QTNF3 OPRPN THBS2 MMP8 ITIH1 CTSO CRHBP SNUPN EPHB6 PDCD1LG2 UBASH3B TNC CHST11 TNFAIP8 MATN2 CA3 MGP CNDP1 LBP CASP3 CCL14 S100A12 AIF1 IDI2 VSIR ELANE TEC IMPA1 KLB B4GALT6 DUSP28 FAM3B LILRB5 GRHPR UCMA SPINT2 MDGA2 IL11RA FAM234B INPP5B CLIC4 CD55 UST ACP6 ADH4 VAV1 CPB1 GPC5 GSTO1 STX8 SLPI TLR1 SHMT1 HK2 TAPBPL CD46 ANGPTL3 IGLON5 HTATIP2 IL5RA SIGLEC12 ADH7 IL33R NTM JAG1 COCH METTL24 SFTPD CCL17 SPINK2 FETUB CCL22 IL27RA CNTN2 PCSK7 EGFR NBL1 PROS1 ROBO1 ANPEP ANGPTL4 CBR1 PSAPL1 FGFR3 HP ANG XXYLT1 ASPH ENTPD5 NCR3 PPIC ARHGAP45 APEX1 RAB6B PLXNB2 ASGR1 PCK1 IL16 FCN2 MTHFSD NT5C2 FAIM TCN1 B4GALT2 ART4 SEMA3C MESD LGMN AKR7A2 NRP1 F13B PTK7 NAAA FCGR2A SEMA4D MFGE8 ACAN FLRT2 AGT CD300C TXNDC5 TCL1A PLG NDST1 UNC5D OBP2B CSK ADGRG1 PGP MASP1 AMY1A CXCL12 ULBP3 A2ML1 LY9 BLVRA LILRB2 TNFRSF11B LUM RNASE3 SHBG CPB2 TIRAP MAN1A2 ARL3 SIGLEC9 NAGK B3GAT3 PLAU DKK3 CROT DAPP1 FN1 PSG5 TRIL MAN1C1 CNRIP1 AKR7A3 NQO2 UXS1 CXCL11 ECM1 FCRL3 GRAMD1C CD14 CD109 RET TNFSF15 TBCE TAPBP ATP1B2 TP53I3 C3 TEK PRDX1 FBLN5 TNFSF8 EDIL3 PDLIM1 CCDC134 CRISPLD2 SIGLEC7 CBR3 TGFBR3 PLCG2 TIMP4 SLITRK5 KNG1 SLITRK3 CD59 NELL1 DTYMK RNPEP SRI ACE MPO AMY2A GPC1 CST5 CP ANXA2 STARD5 VNN2 PNLIPRP2 GFRA2 GSTM3 C1QTNF5 GDF15 SCG3 DPT MYOC ERAP2 IL17RD B4GALT1 HAVCR1 SPINK6 SPON2 APOC3 C1QTNF9 THG1L PF4 PLXNC1 FBP1 LINGO1 ADAMTS13 HSP90B1 MLN FUT8 GLIPR2 CADM1 DMKN GAS1 CCL8 DPEP1 ADAM23 PKDCC CRTAM CCL3L1 ITIH2 ERAP1 DTD1 FKBP7 NT5C CTSV GZMA SAT2 PCOLCE BST1 SELL SERPINE2 GSS ADGRE2 SERPINF2 CDCP1 NME2 FAM151A GXYLT1 ATF6B GNMT PGM1 PRSS22 IL15RA GUK1 NAPA WFDC1 IL1R2 CCN5 PPT1 CREG1 CYB5D2 FCN3 NSFL1C LYVE1 POFUT3 IL12B PEBP1 SIGLEC5 SHANK3 QDPR NANS COL15A1 ALAD DNAJB4 CTSB YWHAB REG1B VTA1 HTRA1 MAPRE1 GKN2 SMPD1 AOC1 LRPAP1 KLKB1 ROR1 CDON PLTP MDH1 KIAA1549L INHBC APOBEC3G PNLIPRP1 FKBP4 SRA1 ATRN MSMB NAGPA FCRL1 DOK2 ARHGEF25 PTGR1 MANF NAXE DEF6 CPNE1 CDNF ADGRF5 IRF3 ARHGDIB CLEC12A GGH DCLK1 CNTFR NCR1 KYNU EMILIN3 CLN5 ENTPD1 CA1 CRISP2 CLEC1B ENPP7 RGMA CA10 NT5E NQO1 COLEC11 LEPR GAS6 GALNT16 PCSK9 NAP1L4 LECT2 AIF1L NTN4 PCBD1 FCGR3A IL1RN NTF3 AK1 TPSAB1 PRSS3 B3GNT8 MXRA7 LGALS3 DNAJC10 CRTAC1 HLA-DQA2 CNTNAP2 FCER2 WFIKKN1 PTN ST8SIA6 CD5L PCSK1 GP6 EPHA5 ANTXR2 PIP TPSB2 CXCL16 LY75 GCDH EFNA5 FCRL4 FUT3 GSTZ1 GSR ASAH2 ENGASE COL10A1 VWC2 LGALS4 SERPINA5 PLEK NTNG1 SAA4 BDH2 SCUBE1 CXCL1 IL1RAP SERPINH1 SERPINA9 ART3 IGSF3 WFDC2 CST1 LILRA4 CD300A NCAM1 DSG2 PAK4 MMP9 RNASE6 CHIT1 GBP1 GP1BA FAS TMEM132A TMEM132B PXDN CST2 APRT TNFRSF21 CST4 NFASC LEFTY2 FOLR3 MATN3 HEBP1 PDHX PYGL CPA4 EGFLAM ICOSLG PTPRU PDGFRB SERPINB8 C9 TBCB PLXNA1 SPOCK3 UNC5B MFAP2 HBZ ANGPT2 SERPINA10 C1RL RMDN1 RAB21 BLVRB MICB UGDH SELPLG PNP LEAP2 CFH LILRA2 CFD CRP TMEM132C BPNT2 SIGLEC14 RTN4R LGALS3BP MANSC4 AKR1D1 EPHA2 FGL1 MMP19 SCARF1 CNTN5 CLSTN1 C1QC PROK2 LRRC15 CRABP2 A2M FMOD AKR1A1 HIBCH TPST2 LAG3 GABARAPL2 REG3G POR SRGN TIMP3 TPST1 TXNL4B ARHGAP25 OAF IL6R ROR2 NPPB PAM LIPN ANXA11 CST7 TREML2 CA13 QPCTL USP15 APOL1 KLK11 CEL CFHR5 IGF2R PENK HS3ST3B1 RFK ISLR2 CLSTN2 OLFM1 COL6A1 NCF1 CHI3L1 SWAP70 GSN CBLN1 NEO1 ANGPTL1 CRYZ AKR1C4 IL17RA FLRT3 DSC2 SECTM1 CERT1 EPHA4 RNASET2 AHSG STX7 HDGF LRIG3 PDXK PILRA MIA CD274 CCN4 CHST12 ISG15 CD200 DYNLL2 PPP2R5A CCL3 OXT ENG FCGR2B UGT1A1 LSAMP H6PD TREM1 POSTN NLGN2 ADA2 MANBA SIRPB1 IGFBP3 PLA2R1 CD209 PRKCA VOPP1 SMOC1 CSF1R FSTL4 PSAT1 ESM1 REG3A CXCL6 PLAUR SERPINA4 BCAN CLPS MBL2 RSPO4 OLFM2 LILRB1 GFRA1 ADH6 MATN4 VWA2 ADIPOQ COL6A2 AFM SERPINA12 MAPK3 C1QL1 UGT1A6 TLR3 CPQ SPATA20 DEFB1 SFRP4 SMOC2 TMEM132D PLA2G2A A1BG SPARCL1 DTD2 TMEM190 POGLUT3 TGFBI NMB KLK7 S100A7 GNPTG ARRB1 SERPINF1 BTN3A3 NTN1 AKR1B1 COL9A1 TNFRSF1B FABP2 GMPR2 ARF4 APCS SEMA3G SMPDL3A ASPN CFHR2 UBE2K CAT SOD3 EPHB1 ENPEP IL36R HAVCR2 RPIA KL ICAM1 PRKCB CHMP2B VIT PDGFD AGRP S100A16 PNKP PARK7 MMP7 IL10RB CCL18 PSG4 PRSS57 SIRPA BOC PLXNA4 LILRA5 IFNAR1 LGALS9 BPI ZFAND1 PDGFRL ARSB CPLX1 BMPER FRZB ACYP2 ITIH3 CNP RECQL BCHE PGLYRP3 TRIP10 FAM20A IL1R1 CX3CL1 SPINK4 IL22RA2 KLK13 GSTM1 MMP12 CPZ FLT4 GHR UNC45A NAGLU MMP1 FUT5 GFRAL WFIKKN2 NMT2 TYRO3 IGFLR1 IDH1 LRP11 TMEFF1 FAM177A1 GNLY GUSB UNC5C CR1 APOL3 RARRES2 NPTX2 CRAT NMRAL1 BTD HRG SPINK5 DBI SFRP1 SERPINA1 PZP CFI CD177 ITIH5 SEMA5A SERPINA3 IL23R POGLUT1 APOA4 BCAT2 SH3BGRL3 MMAB ENPP5 KLK10 MUC16 PDIA5 CCDC80 RNASE1 GSTP1 APOH HEXB PCOLCE2 NID2 THSD1
Column: 40246_2025_724_MOESM2_ESM.xlsx-Supplementary_Table_4-exposure; 40246_2025_724_MOESM2_ESM.xlsx-Supplementary_Table_5-exposure

Paper: PMC11853923 (part 1 of 2)
